Gene lists read by software from the paper's tables and supplementary files (Rummagene). Names were converted to human gene symbols, whatever the organism studied; row order is not kept.

Genes (20): BLK CCR6 CD58 CLEC16A CTLA4 IL10 IL12B IL18RAP IL2 IL23R IL2RA IRF5 PRKCQ PTPN2 PTPN22 RBPJ STAT4 TAGAP TNFAIP3 TNIP1
Column: gb-2010-11-5-212.nxml--Gene_s
Caption: disease. In 2008, Smyth and colleagues [9] studied the overlap between celiac disease and T**1**  Loci associated with multiple autoimmune diseasesIL23RPTPN22CD58IL10IL18RAPSTAT4CTLA4RBPJIL2TNIP1IL12BPRDM1, ATG5TNFAIP3TAGAPCCR6IRF5BLKIL2RAPRKCQCLEC16APTPN2

Paper: PMC2898069
